Paper: PMC8164222
Gene lists read by software from the paper's tables and supplementary files (Rummagene). Names were converted to human gene symbols, whatever the organism studied; row order is not kept.

Column: 12879_2021_Article_6138.nxml--Cytokine
Caption: cytokine levels were measured at the beginning of the treatment (n = 11), week **2**  Changes in CSF cytokine levels during therapyIL-1βIL-2IL-4IL-5IL-6IL-7IL-10IL-12(p40)IL-13IL-15IL-17AIL-18IFN-γTNF-αIL-8CXCL10CCL2CCL3VEGF-A
Genes (13): CCL2 CCL3 CXCL10 IL10 IL13 IL15 IL17A IL18 IL2 IL4 IL5 IL6 IL7
